Paper: PMC9849373
Source: Rummagene, which extracts columns of genes from supplementary tables. Genes are given as human symbols even where the study used another organism, and not in the table's order.

Column: Table1.XLSX-Sheet1-ferroptosis-related_genes; Table3.XLSX-sheent1-ferroptosis-related_genes
Caption: Click here for additional data file
Genes (277): HAMP, HELLS, FTMT, SIRT1, NRAS, RB1, FANCD2, YAP1, SOCS1, DUOX1, CP, SELENOS, LAMP2, JUN, ACSL6, NCF2, ARRDC3, SCD, IFNG, DDIT4, MAP1LC3B, AGPAT3, HIC1, NOX3, FBXW7, SLC2A12, NQO1, EGLN2, MAPK1, TFR2, HIF1A, ACVR1B, SQSTM1, PCBP1, NOX5, NF2, NOS2, SLC38A1, ALOX12B, XBP1, ITGA6, FDFT1, ZFP69B, SLC1A5, ATF3, PHKG2, DRD4, PRDX1, GABARAPL2, AKR1C2, TMBIM4, SLC39A14, BNIP3, FTL, VDAC2, JDP2, TRIB3, ATG7, GUCY1A1, PGD, CISD1, LPIN1, KEAP1, PCBP2, BMAL1, CISD2, VDAC1, GCH1, CYBB, YY1AP1, SLC2A3, GCLM, PLIN2, MYC, EMC2, AKR1C1, SCP2, PANX1, BACH1, GABPB1, NGB, CAV1, ZNF419, CAPG, CXCL2, STAT3, MAPK3, HILPDA, CRYAB, MAP1LC3B2, ATP6V1G2, HSPB1, SLC2A6, MAPK14, TF, ATG4D, PRC1, TIGAR, HSD17B11, BECN1, LONP1, CA9, MAPK8, G3BP1, IREB2, CD44, PCK2, GOT1, TXNRD1, LOX, TFRC, BAP1, PRKAA1, SAT1, NFE2L2, GPT2, TNFAIP3, TP53, MDM2, TFAP2C, CFTR, LPCAT3, PEBP1, ALOX15B, IDH1, MAPK9, ATG13, CDO1, EIF2AK4, SAT2, ELAVL1, CS, DUSP1, ULK1, ATG5, HSBP1, SLC40A1, BRD4, HBA1, ANO6, DDIT3, EPAS1, WIPI1, MAP3K5, ALB, PTGS2, G6PD, PROM2, SRXN1, MTDH, CHMP5, RGS4, CDKN1A, SLC2A14, BID, SRC, ALOX5, YWHAE, MTOR, ABCC1, ANGPTL7, VLDLR, ALOX15, NOX1, HSF1, ACSL1, RPL8, GPX4, MT1G, ALOX12, AKR1C3, MT3, ACSL4, ATF4, DRD5, ATG16L1, CEBPG, PRDX6, HSPA5, AIFM2, ZEB1, NCOA4, STMN1, FTH1, CHAC1, CHMP6, ULK2, DUOX2, SLC7A5, HNF4A, SNX4, VEGFA, ACSF2, ASNS, KRAS, TXNIP, MAP1LC3A, ISCU, PSAT1, FLT3, GLS2, NNMT, ACSL5, SLC2A1, CDKN2A, SLC7A11, SESN2, MIOX, HERPUD1, DPP4, IL33, ACACA, SETD1B, ATM, OTUB1, OXSR1, AURKA, RIPK1, HRAS, GABARAPL1, EGLN1, IL6, HMGB1, ATP5MC3, PRNP, SLC39A8, PML, SP1, RELA, MAFG, SQLE, NFS1, EGFR, SLC1A4, ENPP2, NEDD4, GSS, FADS2, CBS, ACO1, RRM2, HMGCR, TLR4, PLIN4, GDF15, ZFP36, GPX2, MYB, VDAC3, NOX4, ACSL3, MAP1LC3C, PIK3CA, GCLC, TGFBR1, TSC22D3, SLC2A8, SLC11A2, SLC3A2, HMOX1, UBC, FH, CARS1, TUBE1, KLHL24, PRKAA2, MUC1, CASP8, STEAP3, DNAJB6, TP63, ALOXE3, MIF, ATG3, LURAP1L, WIPI2, EIF2S1
